Paper: PMC7230237
Gene lists read by software from the paper's tables and supplementary files (Rummagene). Names were converted to human gene symbols, whatever the organism studied; row order is not kept.

Column: nutrients-12-01193.nxml--GENE_SYMBOL
Caption: identified for further analysis. Detailed information of the 88 hub targets is shown in **Table 1**  Hub targets identified for VCG Plus. VCG Plus, the combination of vitamin C, curcumin and glycyrrhizic acid. VC, vitamin C; CC, curcumin; GA, glycyrrhizic acidEP300VCAM1CCN2MYCVEGFAADIPOQIKBKBFN1ESR1MAPK8GSTP1FOSAKT1IFNB1MDM2CXCL1CXCL2PDGFBAHRCYP2E1EGFREGR1IGF1RBIRC3IGFBP3STAT3EGFIL18CCND1MMP9BCL2L1JUNIL10HMGB1IL6CREB1IFNGBDNFMMP2CCL2CASP9ARCASP8SIRT1BMP2TIMP1TLR2SPP1MMP13NOS3TFRUNX2EZH2CD44HMOX1RELATGFB1PTGS2NFKBIANFKB1CXCL8SOD2ALBTNFNOS2CASP3PARP1CTNNB1NQO1NFE2L2PPARGIL1BMAPK3MAPK1MPOTLR4COL1A1AGTAPPHIF1ACDKN1AIGF1SOD1CYP1A1BCL2TP53CATICAM1
Genes (88): IFNB1, NFKB1, CXCL2, FOS, ESR1, PPARG, BCL2, CREB1, IL6, BCL2L1, CASP3, NOS2, TF, PARP1, CXCL1, HIF1A, AGT, CD44, AHR, VCAM1, MAPK8, CXCL8, GSTP1, FN1, SIRT1, MMP9, APP, PDGFB, MAPK1, BMP2, CYP2E1, BIRC3, CCN2, ALB, NQO1, SPP1, VEGFA, IL10, IFNG, ADIPOQ, MMP13, IGF1R, TNF, NOS3, AR, NFE2L2, MPO, CYP1A1, NFKBIA, EZH2, MMP2, EP300, BDNF, TIMP1, MYC, MDM2, EGFR, IKBKB, JUN, PTGS2, ICAM1, RELA, TP53, SOD1, RUNX2, CASP9, SOD2, CAT, IL18, STAT3, IGFBP3, CDKN1A, EGR1, CTNNB1, AKT1, IGF1, CCL2, CCND1, TLR2, COL1A1, HMOX1, TGFB1, MAPK3, HMGB1, EGF, IL1B, TLR4, CASP8
